Source: Rummagene, which extracts columns of genes from supplementary tables. Genes are given as human symbols even where the study used another organism, and not in the table's order.

Genes (8): IL7R VEGFA EMX1 RAG1 WAS FANCF BTK CCR5
Column: 41467_2025_65182_MOESM4_ESM.xlsx-Table_2_sgRNA_sequences-Unnamed_1

Paper: PMC12583642
